Source: Rummagene, which extracts columns of genes from supplementary tables. Genes are given as human symbols even where the study used another organism, and not in the table's order.

Genes (1680): ABCA1 ABCB1 ABCB11 ABCB4 ABCC1 ABCC2 ABCG1 ABCG2 ABI1 ABL1 ABL2 ABRAXAS1 ACE ACSL6 ACTA2 ACTC1 ACVR1 ACVR1B ACVR2A ACVR2B ADAM17 ADAMTS20 ADGRA2 ADGRB3 ADGRL2 ADGRL3 ADRB1 ADRB2 AFF1 AFF2 AFF3 AHR AIP AJUBA AKAP9 AKT1 AKT2 AKT3 ALK ALKBH6 ALOX12B ALOX5 AMER1 APC APEX1 APH1A APOA1 APOB AR ARAF AREG ARFRP1 ARHGAP10 ARHGAP26 ARHGAP35 ARID1A ARID1B ARID2 ARID5B ARNT ARNT2 ARPC1A ARPC1B ARTN ARX ASCL1 ASCL2 ASCL3 ASCL4 ASCL5 ASH1L ASH2L ASPSCR1 ASXL1 ASXL2 ASXL3 ATAD2 ATAD2B ATF1 ATM ATR ATRX AURKA AURKB AURKC AXIN1 AXIN2 AXL B2M BACH1 BACH2 BAG4 BAP1 BARD1 BAX BAZ1A BAZ1B BAZ2A BAZ2B BBC3 BCAR3 BCL10 BCL11A BCL11B BCL2 BCL2A1 BCL2L1 BCL2L11 BCL2L2 BCL3 BCL6 BCL7A BCL9 BCLAF1 BCOR BCORL1 BCR BDNF BID BIRC2 BIRC3 BIRC5 BLK BLM BLNK BMI1 BMPR1A BMPR1B BMX BPTF BRAF BRCA1 BRCA2 BRD1 BRD2 BRD3 BRD4 BRD7 BRD8 BRD9 BRDT BRIP1 BRPF1 BRPF3 BRWD1 BRWD3 BTC BTG1 BTG2 BTG3 BTK BTRC BUB1 BUB1B BUB3 CACNA1C CACNA1S CACNB2 CADM2 CALR CAMTA1 CAPRIN2 CARD10 CARD11 CARD6 CARD8 CARM1 CASP8 CBFA2T2 CBFB CBL CBLB CBLC CBX1 CBX2 CBX3 CBX4 CBX5 CBX6 CBX7 CBX8 CCDC6 CCN4 CCNB3 CCND1 CCND2 CCND3 CCNE1 CCNE2 CCNL1 CD1D CD22 CD274 CD276 CD28 CD40 CD40LG CD44 CD70 CD79A CD79B CD80 CD86 CDC14A CDC20 CDC25A CDC25B CDC25C CDC42 CDC6 CDC73 CDH1 CDH10 CDH11 CDH2 CDH20 CDH3 CDH5 CDH7 CDK1 CDK10 CDK11A CDK11B CDK12 CDK13 CDK14 CDK15 CDK16 CDK17 CDK18 CDK19 CDK2 CDK20 CDK3 CDK4 CDK5 CDK6 CDK7 CDK8 CDK9 CDKN1A CDKN1B CDKN1C CDKN2A CDKN2B CDKN2C CDKN3 CDX1 CDX2 CEBPA CEBPB CEBPD CEBPE CEBPG CEBPZ CECR2 CENPE CES1 CES2 CHD1 CHD1L CHD2 CHD3 CHD4 CHD5 CHD6 CHD7 CHD9 CHEK1 CHEK2 CHIC1 CHIC2 CHUK CIC CIITA CILK1 CKS1B CKS2 CLIP1 CMPK1 CNKSR1 CNOT3 CNTFR COL3A1 COMT COPS3 CRBN CREB1 CREB3L1 CREB3L2 CREB3L4 CREBBP CREM CRHR1 CRK CRKL CRLF2 CRTC1 CRTC2 CRTC3 CSF1 CSF1R CSF2RA CSF2RB CSF3R CSK CSNK1D CSNK1E CTCF CTCFL CTLA4 CTNNA1 CTNNA2 CTNNA3 CTNNB1 CTNND1 CTSD CTSL CTSS CUL3 CUL4A CUL4B CUX1 CYLD CYP17A1 CYP1A2 CYP21A2 CYP2A6 CYP2B6 CYP2C19 CYP2C8 CYP2C9 CYP2D6 CYP2J2 CYP2R1 CYP3A4 CYP3A5 CYP4F2 DACH1 DACH2 DAXX DBH DCC DCUN1D1 DCUN1D2 DDB2 DDIT3 DDR1 DDR2 DDX3X DDX5 DDX6 DEK DHFR DHH DIAPH1 DIAPH2 DIAPH3 DICER1 DIRAS3 DIS3 DKC1 DMXL1 DNM2 DNMT1 DNMT3A DNMT3B DNMT3L DOCK2 DOT1L DPYD DRD1 DRD2 DSC2 DSG2 DSP DUSP22 DVL1 DVL2 DVL3 DYRK2 E2F1 E2F3 E2F5 E2F6 E2F7 EBF1 ECT2L EED EGF EGFR EGR1 EGR2 EHF EHMT1 EHMT2 EIF1AX ELANE ELF1 ELF2 ELF3 ELF4 ELF5 ELK1 ELK3 ELK4 ELOC ELP1 ELP3 EML4 EMSY EP300 EPCAM EPGN EPHA1 EPHA2 EPHA3 EPHA4 EPHA5 EPHA6 EPHA7 EPHA8 EPHB1 EPHB2 EPHB3 EPHB4 EPHB6 EPOR ERBB2 ERBB3 ERBB4 ERCC1 ERCC2 ERCC3 ERCC4 ERCC5 EREG ERF ERG ESCO1 ESCO2 ESPL1 ESR1 ESR2 ESRRA ETS1 ETS2 ETV1 ETV2 ETV3 ETV3L ETV4 ETV5 ETV6 ETV7 EWSR1 EXT1 EXT2 EXTL1 EZH1 EZH2 FADD FANCA FANCB FANCC FANCD2 FANCE FANCF FANCG FANCI FANCL FANCM FAS FASLG FAT1 FAT2 FAT3 FAT4 FBN1 FBXO11 FBXO8 FBXW11 FBXW7 FEN1 FER FES FEV FGF1 FGF10 FGF11 FGF12 FGF13 FGF14 FGF16 FGF17 FGF18 FGF19 FGF2 FGF20 FGF21 FGF22 FGF23 FGF3 FGF4 FGF5 FGF6 FGF7 FGF8 FGF9 FGFR1 FGFR2 FGFR3 FGFR4 FGR FH FHIT FKBP10 FKBP5 FKBP9 FLCN FLG FLI1 FLT1 FLT3 FLT3LG FLT4 FOLH1 FOS FOSB FOSL1 FOSL2 FOXA1 FOXA3 FOXG1 FOXL1 FOXL2 FOXM1 FOXN3 FOXO1 FOXO3 FOXO4 FOXP1 FOXP2 FOXP3 FOXP4 FOXQ1 FRK FRS2 FRS3 FSHR FUBP1 FUS FYN FZR1 G6PC3 G6PD GAB1 GAB2 GABPA GALNT12 GATA1 GATA2 GATA3 GATA5 GATA6 GDNF GFI1 GFI1B GFRA4 GGCX GHR GID4 GLA GLCCI1 GLI1 GLI2 GLI3 GLIS1 GLIS2 GLIS3 GNA11 GNA13 GNAQ GNAS GNRHR GOT1 GPC3 GPC5 GPS2 GRB10 GRB2 GRB7 GREM1 GRIN2A GRK4 GRK5 GRM3 GRM8 GSK3A GSK3B GSTT1 GTPBP4 GUCY1A2 H1-4 H3-3A H3C2 H4C5 HAX1 HBEGF HCK HDAC1 HDAC10 HDAC11 HDAC2 HDAC3 HDAC4 HDAC5 HDAC6 HDAC7 HDAC8 HDAC9 HDGF HDGFL3 HELLS HES1 HES2 HES4 HEY1 HEY2 HGF HIF1A HIF1AN HLA-A HLA-B HLF HLTF HMGA1 HMGA2 HMGCR HNF1A HNF1B HNRNPA3 HOXA10 HOXA11 HOXA13 HOXA3 HOXA9 HOXB13 HOXB3 HOXC10 HOXC11 HOXC13 HOXD10 HOXD11 HOXD13 HOXD3 HOXD4 HR HRAS HSD11B2 HSD3B1 HSP90AA1 HSP90AB1 HSPBAP1 HTR1A HTR2A ICOS ICOSLG ID1 ID2 ID3 ID4 IDH1 IDH2 IFNLR1 IFT54 IGF1 IGF1R IGF2 IGF2R IHH IKBIP IKBKB IKBKE IKZF1 IKZF2 IKZF3 IL10RA IL10RB IL11RA IL12RB1 IL12RB2 IL13RA1 IL15RA IL17RA IL17RB IL17RC IL18R1 IL18RAP IL1R1 IL1R2 IL1RAP IL20RA IL20RB IL21R IL22RA1 IL22RA2 IL23R IL2RA IL2RB IL2RG IL3 IL3RA IL4R IL5RA IL6R IL6ST IL7R IL9R ING1 ING4 INHBA INPP4B INSR INSRR INTS12 IQGAP1 IQGAP2 IQGAP3 IRAK1 IRF4 IRF5 IRF6 IRS1 IRS2 IRS4 ITK ITPKB JADE1 JAK1 JAK2 JAK3 JARID2 JAZF1 JMJD1C JMJD4 JMJD6 JMJD7 JMJD8 JUN JUNB JUND JUP KAT2A KAT2B KAT5 KAT6A KAT6B KAT7 KAT8 KCNH2 KCNJ5 KCNQ1 KDM1A KDM1B KDM2A KDM2B KDM3A KDM3B KDM4A KDM4B KDM4C KDM4D KDM5A KDM5B KDM5C KDM5D KDM6A KDM6B KDM7A KDM8 KDR KDSR KEAP1 KEL KHSRP KIF1B KIT KITLG KLF12 KLF4 KLF5 KLF6 KLF8 KMT2A KMT2B KMT2C KMT2D KMT2E KMT5A KMT5B KMT5C KRAS LATS1 LATS2 LCK LDB1 LDLR LEF1 LEPR LGR4 LGR5 LGR6 LHCGR LIFR LMNA LMO1 LMO2 LMO7 LMTK1 LMTK2 LMTK3 LPP LRP1B LRP5 LRP6 LRRK2 LSM1 LTK LYL1 LYN LZTR1 MAD1L1 MAD2L1 MAD2L2 MAF MAFB MAGED1 MAGI2 MAK MALT1 MAML1 MAML2 MAML3 MAMLD1 MAOA MAP2K1 MAP2K2 MAP2K3 MAP2K4 MAP2K5 MAP2K6 MAP2K7 MAP3K1 MAP3K10 MAP3K11 MAP3K12 MAP3K13 MAP3K14 MAP3K15 MAP3K19 MAP3K2 MAP3K3 MAP3K4 MAP3K5 MAP3K6 MAP3K7 MAP3K8 MAP3K9 MAP4 MAP4K1 MAP4K2 MAP4K3 MAP4K4 MAP4K5 MAPK1 MAPK10 MAPK11 MAPK12 MAPK13 MAPK14 MAPK15 MAPK3 MAPK4 MAPK6 MAPK7 MAPK8 MAPK9 MARCHF1 MAST1 MAST2 MATK MAU2 MAX MBD1 MBD3 MC1R MCL1 MCPH1 MDM2 MDM4 MECOM MED12 MED12L MED29 MEF2B MEN1 MERTK MET MGA MGMT MID1 MINK1 MIPOL1 MITF MLF1 MLH1 MLH3 MLLT1 MLLT10 MLLT11 MLLT3 MLST8 MN1 MNX1 MOB1A MOB1B MOS MPG MPL MRE11 MRTFA MRTFB MSH2 MSH3 MSH4 MSH6 MSI2 MST1 MST1R MTAP MTCP1 MTDH MTOR MUSK MUTYH MXD1 MYB MYBL1 MYBL2 MYBPC3 MYC MYCL MYCN MYD88 MYH11 MYH7 MYL2 MYL3 MYLK MYOD1 NAB1 NAB2 NAT2 NBN NCK1 NCK2 NCOA1 NCOA2 NCOA3 NCOA4 NCOR1 NCOR2 NCSTN NDRG1 NEK1 NEK10 NEK11 NEK2 NEK3 NEK4 NEK5 NEK6 NEK7 NEK8 NEK9 NF1 NF2 NFATC2 NFATC3 NFATC4 NFE2L2 NFIB NFIX NFKB1 NFKB2 NFKBIA NFKBIB NFKBID NFKBIE NFKBIZ NGF NHP2 NIPBL NKX2-1 NKX2-3 NKX2-4 NKX2-5 NKX2-6 NKX2-8 NKX3-1 NKX3-2 NLRP1 NOD2 NONO NOP10 NOTCH1 NOTCH2 NOTCH3 NOTCH4 NPM1 NPPB NPR1 NQO1 NR0B1 NR3C1 NR3C2 NR4A1 NR4A2 NR4A3 NRAS NRG1 NRG2 NRG3 NRG4 NRIP1 NRTN NSD1 NSD2 NSD3 NT5C2 NTF3 NTF4 NTRK1 NTRK2 NTRK3 NUMB NUMBL NUP214 NUP93 NUP98 NUTM1 NUTM2A NUTM2B NUTM2F NUTM2G ODC1 OLIG2 OSMR PAK1 PAK3 PAK4 PAK5 PAK6 PALB2 PALLD PARP1 PARP2 PARP4 PATZ1 PAX2 PAX3 PAX4 PAX5 PAX6 PAX7 PAX8 PAX9 PAXIP1 PBRM1 PBX1 PBX3 PBX4 PCBP1 PCSK9 PDCD1 PDCD1LG2 PDGFA PDGFB PDGFC PDGFD PDGFRA PDGFRB PDK1 PDPK1 PDS5A PDS5B PEAR1 PEG3 PERP PGF PGR PHB1 PHF1 PHF2 PHF6 PHF8 PHIP PHLPP1 PHLPP2 PHOX2A PHOX2B PICALM PIK3C2A PIK3C2B PIK3C2G PIK3C3 PIK3CA PIK3CD PIK3CG PIK3R1 PIK3R2 PIK3R3 PIK3R4 PIM1 PIM2 PIM3 PKHD1 PKP2 PLA2G2A PLAG1 PLAGL1 PLAGL2 PLCG1 PLCG2 PLK1 PLK2 PLK3 PLK4 PMAIP1 PML PMS1 PMS2 PNRC1 POLD1 POLE POR POT1 POU2AF1 POU2F2 POU5F1 POU5F2 POU6F1 POU6F2 PPARA PPARD PPARG PPFIA1 PPM1D PPP1R1C PPP2R1A PPP2R1B PPP2R2B PPP6C PRCC PRDM1 PRDM10 PRDM11 PRDM12 PRDM13 PRDM14 PRDM15 PRDM16 PRDM2 PRDM4 PRDM5 PRDM6 PRDM7 PRDM8 PRDM9 PREX2 PRF1 PRKACA PRKACB PRKAG2 PRKAR1A PRKAR1B PRKCI PRKD1 PRKDC PRKN PRLR PRMT1 PRMT2 PRMT3 PRMT5 PRMT6 PRMT7 PRMT8 PRPF40B PRPF6 PRRX1 PRRX2 PRSS1 PRSS3 PRSS8 PSEN1 PSEN2 PSENEN PSIP1 PSPN PTCH1 PTCH2 PTEN PTGIS PTGS1 PTGS2 PTK2 PTK2B PTK6 PTK7 PTPN11 PTPN2 PTPN21 PTPN6 PTPRB PTPRC PTPRD PTPRF PTPRG PTPRJ PTPRK PTPRM PTPRQ PTPRR PTPRT PTTG1 RAB23 RAB25 RABEP1 RAC1 RAC2 RAD21 RAD50 RAD51 RAD51AP1 RAD51B RAD51C RAD51D RAD52 RAD54B RAD54L RAF1 RAP1GDS1 RARA RARB RARG RASA1 RB1 RBM10 RBM14 RBM15 RBPJ REC8 RECQL4 REL RELA RELB RET RHEB RHOA RHOB RHOH RHOT1 RICTOR RIPK1 RIPK2 RIPK3 RIPK4 RIT1 RNF213 RNF40 RNF43 ROBO2 ROCK1 ROCK2 ROR1 ROR2 ROS1 RPA1 RPL5 RPN1 RPS6KB1 RPS6KB2 RPTOR RRM1 RSPO2 RSPO3 RUNX1 RUNX1T1 RUNX2 RUNX3 RUVBL1 RXRA RYK RYR1 RYR2 SAMD9 SAV1 SBDS SCN5A SDHA SDHAF2 SDHB SDHC SDHD SEM1 SET SETBP1 SETD1A SETD1B SETD2 SETD3 SETD4 SETD5 SETD6 SETD7 SETD9 SETDB1 SETDB2 SETMAR SF1 SF3A1 SF3B1 SFPQ SFRP1 SGK1 SGO1 SGO2 SH2D1A SH3GL1 SHB SHC1 SHC2 SHC4 SHH SHOC2 SKI SKIL SKOR1 SKP2 SLC15A2 SLC19A1 SLC22A1 SLC22A2 SLC22A3 SLC22A6 SLC26A3 SLC47A1 SLC47A2 SLC6A3 SLC6A4 SLCO1A2 SLCO1B1 SLCO1B3 SLCO2B1 SLIT2 SLX4 SMAD1 SMAD2 SMAD3 SMAD4 SMAD5 SMAD6 SMAD7 SMAD9 SMARCA1 SMARCA2 SMARCA4 SMARCA5 SMARCB1 SMARCC1 SMARCD1 SMARCD3 SMARCE1 SMC1A SMC1B SMC2 SMC3 SMC4 SMC5 SMC6 SMCHD1 SMO SMURF1 SMURF2 SMYD1 SMYD2 SMYD3 SMYD4 SMYD5 SOCS1 SOS1 SOS2 SOX10 SOX17 SOX2 SOX21 SOX3 SOX9 SP100 SP110 SP140 SP140L SP3 SPDEF SPEN SPI1 SPIB SPIC SPOP SPOPL SPRED1 SPRED2 SPRED3 SPRY2 SPRY3 SRC SRGAP3 SRMS SRSF2 SS18 SS18L1 SSTR1 SSTR2 SSTR3 SSTR4 SSTR5 SSX1 SSX2 SSX3 SSX4 STAG1 STAG2 STARD3 STAT1 STAT2 STAT3 STAT4 STAT5A STAT5B STAT6 STK11 STK3 STK36 STK4 STYK1 SUFU SULT1A1 SUV39H1 SUV39H2 SUZ12 SYK SYNE1 TAF1 TAF15 TAF1L TAL1 TAL2 TAOK1 TAOK2 TAOK3 TBC1D12 TBL1X TBP TBX18 TBX2 TBX22 TBX3 TBXAS1 TCF12 TCF3 TCF4 TCF7 TCF7L1 TCF7L2 TCL1A TCL1B TEAD1 TEAD2 TEAD3 TEAD4 TEC TEF TEK TENM2 TENT5C TERF1 TERT TET2 TET3 TFE3 TFEB TFEC TFG TGFA TGFB1 TGFB2 TGFBR1 TGFBR2 THPO TIE1 TINF2 TLK1 TLK2 TLR1 TLR10 TLR2 TLR4 TLR5 TLR6 TLR7 TLR8 TLR9 TLX1 TLX2 TLX3 TMC6 TMC8 TMEM127 TMEM43 TMPRSS2 TNFAIP3 TNFRSF14 TNFRSF17 TNK1 TNK2 TNKS TNKS2 TNNI3 TNNT2 TOP1 TOP2A TOP2B TP53 TP53BP1 TP63 TPM1 TPMT TPTE2 TRAF1 TRAF2 TRAF3 TRAF3IP2 TRAF3IP3 TRAF6 TRAF7 TRIB1 TRIB2 TRIB3 TRIM24 TRIM28 TRIM33 TRIM66 TRIO TRRAP TSC1 TSC2 TSHR TSHZ3 TWIST1 TWIST2 TXK TYK2 TYRO3 U2AF1 U2AF2 UBE2D2 UBE2D3 UBE2D4 UBE4A UGT1A1 UGT1A4 UHRF1 UHRF2 USB1 USP9X USP9Y UTY VAV1 VAV3 VDR VEGFA VEGFB VEGFC VEGFD VGLL1 VGLL2 VGLL3 VGLL4 VHL VHLL VKORC1 VTCN1 WAPL WAS WASL WHR1 WIF1 WNK1 WNK2 WNK3 WNK4 WNT1 WNT10A WNT10B WNT11 WNT16 WNT2 WNT2B WNT3 WNT3A WNT4 WNT5A WNT5B WNT6 WNT7A WNT7B WNT8A WNT8B WNT9A WNT9B WRN WT1 WWTR1 XBP1 XIAP XIRP2 XPA XPC XPO1 XRCC2 YAP1 YEATS4 YES1 YWHAB YWHAE YWHAH YWHAQ YWHAZ YY1 ZAP70 ZBTB16 ZBTB20 ZBTB33 ZBTB5 ZBTB7B ZC3H12A ZC3H12D ZC3H7B ZCCHC7 ZEB2 ZFHX3 ZMYM3 ZMYND11 ZMYND8 ZNF217 ZNF384 ZNF423 ZNF444 ZNF471 ZNF521 ZNF607 ZNF639 ZNF668 ZNF703 ZNF704 ZNF750 ZNRF3 ZRSR2
Column: jamaoncol-e207987-s001.xlsx-Sheet1-eTable_1_Gene_list_of_the_Oncoseq_target_panel
Caption: tumor samples was analyzed using a targeted panel of 1700 genes (eTable 1 in **Supplement 1**)  eTable 1. Gene list of the Mi-ONCOSEQ Targeted Panel  Click here for additional data file

Genes (42): APC ATM BAP1 BARD1 BLM BRCA1 BRCA2 BRIP1 CASP8 CHEK2 DICER1 ERCC1 ERCC2 ERCC3 ERCC4 FANCA FANCC FANCG FANCM FH HAX1 HOXB13 MITF MLH1 MPL MRE11 MSH2 MUTYH NBN NF1 PALB2 PMS2 POT1 PRKN RAD50 RAD51 RAD51C RB1 SBDS SMARCB1 WRN XPC
Column: jamaoncol-e207987-s006.xlsx-Sheet2-Unnamed_2
Caption: eTable 5. Detailed Information Regarding Pathogenic Germline Variants Identified in the MET1000 Cohort  Click here for additional data file

Paper: PMC7907987
